Paper: PMC6288156
Gene lists read by software from the paper's tables and supplementary files (Rummagene). Names were converted to human gene symbols, whatever the organism studied; row order is not kept.

Column: 41416_2018_321_MOESM1_ESM.docx-2-Table_S3_Genes_in_progression_signature_n_19_FDR_0_05_and_sorted_on_Fc_1
Caption: PC tissue (CAN), and lymph node metastasis tissue (MET) samples, as previously described30 (Figure **S1**)  Supplementary information and Tables
Genes (14): TGM4, KRT23, SMOC1, KIAA1210, SACK1B, KRT5, MROH7, COL13A1, RBFOX3, KCTD14, FLRT3, MUC4, KRT15, PAGE4

Column: 41416_2018_321_MOESM1_ESM.docx-3-Table_S4_Seeding_model_genes_in_10-patient_set_1
Caption: PC tissue (CAN), and lymph node metastasis tissue (MET) samples, as previously described30 (Figure **S1**)  Supplementary information and Tables
Genes (13): IL7R, NTNG1, ANKRD30A, ENPP2, ASB5, VARS1, SYT4, SP140L, LY75, DAPP1, GTF2H3, ZNF599, PARP15

Column: 41416_2018_321_MOESM1_ESM.docx-6-Upregulated_in_CAN_1
Caption: PC tissue (CAN), and lymph node metastasis tissue (MET) samples, as previously described30 (Figure **S1**)  Supplementary information and Tables
Genes (29): SMOC1, KRT15, ARK2C, TEX36, CHRM3, COL4A6, KRT5, KRT4, TP63, PAGE4, CPA6, GOLM1, PRDM8, LUZP2, ERG, CYP3A5, EFS, NEFH, TDRD1, GABRB3, MBOAT2, CD6, ATP8A2, SLC14A1, BTNL3, CRISP3, AMACR, BEND4, TRIM29

Column: 41416_2018_321_MOESM1_ESM.docx-8-Table_S9_Differentially_expressed_transcript_in_Metastatic_tissue_samples_MET_versus_Cancer_tissue_samples_CAN_top_20_1
Caption: PC tissue (CAN), and lymph node metastasis tissue (MET) samples, as previously described30 (Figure **S1**)  Supplementary information and Tables
Genes (37): CIITA, CCL21, PAX5, PTPRC, PCP4, TBC1D10C, ATF3, STK10, NR4A1, NIBAN3, ACTG2, PLCB2, DIO2, MYL9, STC1, SORBS1, CD22, DSTN, DES, SPIC, FGD2, MXRA5, DOCK10, CNN1, MS4A1, DENND2D, TCF7, RASGRP2, SRD5A2, CDC42EP3, HHIP, CCDC102B, ISL1, CD37, SPOCK3, MYH11, PDLIM3

Column: 41416_2018_321_MOESM1_ESM.docx-10-Table_S11_Differentially_expressed_transcript_in_Seeding_foci_n_2_versus_non-Seeding_foci_n_4_FDR_0_05_1
Caption: PC tissue (CAN), and lymph node metastasis tissue (MET) samples, as previously described30 (Figure **S1**)  Supplementary information and Tables
Genes (34): AKAP7, HOXD3, PARP15, APELA, GTF2H3, RTN1, NTNG1, IL7R, NOP16, ZNF572, LY75, ENPP2, ASB5, FERMT1, SLFN13, C6orf163, SP140L, NELL2, CYTH4, TMED6, POLE4, FCRL5, VARS1, CDK20, ANKRD30A, LRRTM4, SI, SYT4, KIF21B, SCIMP, ZNF599, DAPP1, GATA3, RNF157
